Paper: PMC10817694
Source: Rummagene, which extracts columns of genes from supplementary tables. Genes are given as human symbols even where the study used another organism, and not in the table's order.

Column: life-14-00097.nxml-Table_3-Gene
Genes (5): CCL22, CCL7, IL17D, LIF, SPAM1
